Gene lists read by software from the paper's tables and supplementary files (Rummagene). Names were converted to human gene symbols, whatever the organism studied; row order is not kept.

Genes (5): C2, C3, C4A, C5, C6
Column: mdp606.nxml--Unnamed_5
Caption: samples, the slope estimate was close to 1.0 and the intercept close to zero (**Table 2**)  Linearity analysis: summary by antigen and sampleSampleC5C4C3C2C6

Paper: PMC2911202
